Paper: PMC10328921
Gene lists read by software from the paper's tables and supplementary files (Rummagene). Names were converted to human gene symbols, whatever the organism studied; row order is not kept.

Column: 41420_2023_1526_MOESM3_ESM.xlsx-U2OS-Gene; 41420_2023_1526_MOESM3_ESM.xlsx-Saos-2-Gene; 41420_2023_1526_MOESM3_ESM.xlsx-OS-732-Gene; 41420_2023_1526_MOESM3_ESM.xlsx-All_three_cells-Gene
Caption: between Tn and T0 populations (Fig. 1A). Pearson correlation coefficients (Fig. 1B; Supplementary Fig. **S1**)  Supplementary Table 1
Genes (761): AAK1, ABCC1, ABL1, ABL2, ACTR2, ACVR1, ACVR1B, ACVR1C, ACVR2A, ACVR2B, ACVRL1, ADCK1, ADCK2, ADCK5, ADK, ADPGK, AGK, AK1, AK2, AK3, AK4, AK5, AK7, AK8, AK9, AKT1, AKT2, AKT3, ALDH18A1, ALK, ALPK1, ALPK2, ALPK3, AMHR2, ANKK1, ARAF, ARSG, ATM, ATMIN, ATP23, ATR, AURKA, AURKB, AURKC, AXL, BAZ1B, BCKDK, BCR, BLK, BMP2K, BMPR1A, BMPR1B, BMPR2, BMX, BRAF, BRD2, BRD3, BRD4, BRDT, BRSK1, BRSK2, BTK, BUB1, BUB1B, C17orf75, C8orf44-SGK3, CAD, CALM1, CALM3, CAMK1, CAMK1D, CAMK1G, CAMK2A, CAMK2B, CAMK2D, CAMK2G, CAMK4, CAMKK1, CAMKK2, CAMKV, CARD11, CASK, CCL2, CD2, CDC42BPA, CDC42BPB, CDC42BPG, CDC7, CDK1, CDK10, CDK11A, CDK11B, CDK12, CDK13, CDK14, CDK15, CDK16, CDK17, CDK18, CDK19, CDK2, CDK20, CDK3, CDK4, CDK5, CDK5R1, CDK6, CDK7, CDK9, CDKL1, CDKL2, CDKL3, CDKL4, CDKL5, CERK, CERKL, CERT1, CHEK1, CHEK2, CHKA, CHKB, CHUK, CIB1, CIB4, CILK1, CIT, CKB, CKM, CKMT1A, CKMT1B, CKMT2, CKS1B, CKS2, CLK1, CLK2, CLK3, CLK4, CLP1, CMPK1, CMPK2, COASY, COQ8A, COQ8B, CPNE3, CRKL, CROT, CSF1R, CSK, CSNK1A1, CSNK1A1L, CSNK1D, CSNK1E, CSNK1G1, CSNK1G2, CSNK1G3, CSNK2A1, CSNK2A2, CSNK2B, DAPK1, DAPK2, DAPK3, DCAKD, DCK, DCLK1, DCLK2, DCLK3, DDR1, DDR2, DGKA, DGKB, DGKD, DGKE, DGKG, DGKH, DGKI, DGKK, DGKQ, DGKZ, DGUOK, DLG1, DLG3, DMPK, DOLK, DSTYK, DTYMK, DYRK1A, DYRK1B, DYRK2, DYRK3, DYRK4, EEF2K, EGFR, EIF2AK1, EIF2AK2, EIF2AK3, EIF2AK4, EPHA1, EPHA10, EPHA2, EPHA3, EPHA4, EPHA5, EPHA6, EPHA7, EPHA8, EPHB1, EPHB2, EPHB3, EPHB4, EPHB6, ERBB2, ERBB3, ERBB4, ERN1, ERN2, ETNK1, ETNK2, EXOSC10, FASTK, FASTKD1, FASTKD2, FASTKD3, FASTKD4, FASTKD5, FCSK, FER, FES, FGFR1, FGFR2, FGFR3, FGFR4, FGFRL1, FGGY, FGR, FLT1, FLT3, FLT4, FN3K, FN3KRP, FPGT-TNNI3K, FRK, FXN, FYN, GAK, GALK1, GALK2, GCK, GK, GK2, GK5, GLYCTK, GNE, GRK2, GRK3, GRK4, GRK5, GRK6, GRK7, GSAP, GSK3A, GSK3B, GTF2H1, GUCY2C, GUCY2D, GUCY2F, GUK1, HASPIN, HCK, HIPK1, HIPK2, HIPK3, HIPK4, HK1, HK2, HK3, HKDC1, HSPB8, HUNK, HUS1, IDNK, IGF1R, IGFN1, IKBKB, IKBKE, ILK, INSR, INSRR, IP6K1, IP6K2, IP6K3, IPMK, IPPK, IRAK1, IRAK2, IRAK3, IRAK4, ITK, ITPK1, ITPKA, ITPKB, ITPKC, JAK1, JAK2, JAK3, KALRN, KDR, KHK, KIT, KSR1, KSR2, LAMTOR3, LATS1, LATS2, LCK, LIMK1, LIMK2, LMTK1, LMTK2, LMTK3, LRGUK, LRPPRC, LRRK1, LRRK2, LTK, LYN, MAGI1, MAGI3, MAK, MAP2K1, MAP2K2, MAP2K3, MAP2K4, MAP2K5, MAP2K6, MAP2K7, MAP3K1, MAP3K10, MAP3K11, MAP3K12, MAP3K13, MAP3K14, MAP3K15, MAP3K19, MAP3K2, MAP3K20, MAP3K3, MAP3K4, MAP3K5, MAP3K6, MAP3K7, MAP3K8, MAP3K9, MAP4K1, MAP4K2, MAP4K3, MAP4K4, MAP4K5, MAPK1, MAPK10, MAPK11, MAPK12, MAPK13, MAPK14, MAPK15, MAPK3, MAPK4, MAPK6, MAPK7, MAPK8, MAPK9, MAPKAPK2, MAPKAPK3, MAPKAPK5, MARK1, MARK2, MARK3, MARK4, MAST1, MAST2, MAST3, MAST4, MASTL, MATK, MELK, MERTK, MET, MEX3B, MINK1, MKNK1, MKNK2, MLKL, MOK, MORN1, MORN2, MOS, MPP1, MPP2, MPP3, MPP4, MPP7, MST1, MST1R, MTOR, MUSK, MVK, MYLK, MYLK2, MYLK3, MYLK4, MYO3A, MYO3B, MYT1, N4BP2, NADK, NADK2, NAGK, NEK1, NEK10, NEK11, NEK2, NEK3, NEK4, NEK5, NEK6, NEK7, NEK8, NEK9, NIM1K, NLK, NME1, NME1-NME2, NME2, NME3, NME4, NME5, NME6, NME7, NME8, NME9, NMRK1, NMRK2, NOL9, NPR1, NPR2, NRBP1, NRBP2, NRK, NTPCR, NTRK1, NTRK2, NTRK3, NUAK1, NUAK2, NUP62, OBSCN, OSR1, OXSR1, PACSIN1, PAK1, PAK2, PAK3, PAK4, PAK5, PAK6, PALS1, PAN3, PANK1, PANK2, PANK3, PANK4, PAPSS1, PAPSS2, PASK, PBK, PCK1, PCK2, PDGFRA, PDGFRB, PDGFRL, PDIK1L, PDK1, PDK2, PDK3, PDK4, PDPK1, PDXK, PEAK1, PFKFB1, PFKFB2, PFKFB3, PFKFB4, PFKL, PFKM, PFKP, PGK1, PGK2, PGM2L1, PHKA1, PHKA2, PHKB, PHKG1, PHKG2, PI4K2A, PI4K2B, PI4KA, PI4KB, PIK3C2A, PIK3C2B, PIK3C2G, PIK3C3, PIK3CA, PIK3CB, PIK3CD, PIK3CG, PIK3R1, PIK3R3, PIK3R4, PIK3R5, PIKFYVE, PIM1, PIM2, PIM3, PINK1, PIP4K2A, PIP4K2B, PIP4K2C, PIP5K1A, PIP5K1B, PIP5K1C, PIP5KL1, PKD1, PKD2, PKDCC, PKLR, PKM, PKMYT1, PKN1, PKN2, PKN3, PLAU, PLK1, PLK2, PLK3, PLK4, PLK5, PLXNA3, PLXNA4, PMVK, PNCK, PNKP, POMK, PPIP5K1, PPIP5K2, PRAG1, PRKAA1, PRKAA2, PRKAB1, PRKAB2, PRKACA, PRKACB, PRKACG, PRKAG1, PRKAG2, PRKAG3, PRKAR1A, PRKAR1B, PRKAR2A, PRKAR2B, PRKCA, PRKCB, PRKCD, PRKCE, PRKCG, PRKCH, PRKCI, PRKCQ, PRKCZ, PRKD1, PRKD2, PRKD3, PRKDC, PRKG1, PRKG2, PRKRA, PRKX, PRP4K, PRPS1, PRPS1L1, PRPS2, PSKH1, PSKH2, PTK2, PTK2B, PTK6, PTK7, PXK, RAB11FIP5, RAF1, RBKS, RET, RFK, RIOK1, RIOK2, RIOK3, RIPK1, RIPK2, RIPK3, RIPK4, RNASEL, ROCK1, ROCK2, ROR1, ROR2, ROS1, RP2, RPS6KA1, RPS6KA2, RPS6KA3, RPS6KA4, RPS6KA5, RPS6KA6, RPS6KB1, RPS6KB2, RPS6KC1, RPS6KL1, RSKR, RYK, SBK1, SBK2, SBK3, SCYL1, SCYL2, SCYL3, SEPHS2, SGK1, SGK2, SGK3, SH3BP4, SH3BP5, SH3BP5L, SHPK, SIK1, SIK2, SIK3, SLAMF6, SLK, SMG1, SNRK, SNX16, SPEG, SPHK1, SPHK2, SRC, SRM, SRMS, SRPK1, SRPK2, SRPK3, STK10, STK11, STK16, STK17A, STK17B, STK24, STK25, STK26, STK3, STK31, STK32A, STK32B, STK32C, STK33, STK35, STK36, STK38L, STK39, STK4, STK40, STKLD1, STRADA, STRADB, STYK1, SYK, TAB1, TAF1, TAF1L, TAF9, TAOK1, TAOK2, TAOK3, TBCK, TBK1, TEC, TEK, TESK1, TESK2, TEX14, TGFBR1, TGFBR2, TGFBR3, TIE1, TJP2, TK1, TK2, TKFC, TLK1, TLK2, TNIK, TNK1, TNK2, TNNI3K, TP53RK, TPD52L3, TPK1, TPR, TRIB1, TRIB2, TRIB3, TRIM24, TRIM27, TRIM28, TRIM33, TRIO, TRPM6, TRPM7, TRRAP, TSSK1B, TSSK2, TSSK3, TSSK4, TSSK6, TTBK1, TTBK2, TTK, TTN, TWF1, TWF2, TXK, TYK2, TYRO3, UCK1, UCK2, UCKL1, UHMK1, ULK1, ULK2, ULK3, ULK4, VRK1, VRK2, VRK3, WEE1, WEE2, WHR1, WNK1, WNK2, WNK3, WNK4, XYLB, YES1, ZAP70
